Source: Rummagene, which extracts columns of genes from supplementary tables. Genes are given as human symbols even where the study used another organism, and not in the table's order.

Genes (10): BRD1, COPRS, GRM7, LPA, OR5AU1, PRKAG2, SEMA3D, SERTM1, TRIQK, TSHR
Column: 10157_2020_Article_1884.nxml--Gene_s
Caption: following imputation analysis. For the imputation analysis, a haplotype reference panel based on the **2**  UAE associated SNPs reaching a genome-wide significanceGRM7EXOC1/NMULPASTEAP1B/RAPGEF5SEMA3DPRKAG2TRIQKSERTM1TPT1-AS1OR5AU1TSHRFMN1/RYR3COPRSBRD1

Paper: PMC7994224
